Paper: PMC6307750
Source: Rummagene, which extracts columns of genes from supplementary tables. Genes are given as human symbols even where the study used another organism, and not in the table's order.

Column: pone.0209750.s007.docx-0-mRNA_expression_analysis
Caption: identified as genes that decreased after the introduction of miR-8073 into the cancer cells (**S1 Table**)  Gene list obtained from the mRNA expression analysis and the in–silico database analyses.(DOCX)  Click here for additional data file
Genes (55): UNG, CASP2, PYCR1, CYBC1, ANXA5, PCBD1, FARSA, TMEM109, FOXM1, ZDHHC18, TK1, COPS7A, LAD1, C8B, THAP4, C9orf40, NKIRAS2, ANAPC15, CCND1, SNU13, KRTAP2-3, LRP3, SLC29A3, NINJ1, ZDHHC12, JAZF1, BCL2L2-PABPN1, ZCCHC9, HSF1, CREBZF, YOD1, MARCKSL1, INTS3, TRAIP, CERS2, TPD52, KLK10, EFNA4, CAPNS1, JMJD8, SINHCAF, MDC1, PIMREG, PCYOX1L, KANK2, DDX3Y, CYP24A1, OGFRL1, TSPAN13, PRCC, CTDSP2, SIGIRR, ITPR3, ARID3A, MBD3
